Source: Rummagene, which extracts columns of genes from supplementary tables. Genes are given as human symbols even where the study used another organism, and not in the table's order.

Genes (10): DDRGK1 UFSP2 TP53 SYVN1 UFL1 CYB5R3 UBA5 RPL26 SAYSD1 MRE11
Column: mmr-32-01-13556.nxml-Table_II-UFMylation_substrate

Genes (7): CD274 UFM1 UFL1 TP53 SLC7A11 UFSP1 PLAC8
Column: mmr-32-01-13556.nxml-Table_III-Gene

Paper: PMC12076054
